Paper: PMC3021088
Source: Rummagene, which extracts columns of genes from supplementary tables. Genes are given as human symbols even where the study used another organism, and not in the table's order.

Column: v1.xml-Table_2-Symbol
Genes (25): CCL18, CCL20, CCL4, CCNB1, CCNB2, CCNF, CDK5R1, CXCL9, GZMB, IL19, IL1RN, KRT16, KRT6B, LAMP3, LCN2, S100A7, S100A8, S100A9, SELE, STAT1, STAT2, STAT3, TK1, TNFRSF21, TNFSF10

Column: v1.xml-Table_4-Symbol
Genes (21): AQP5, AQP9, CCL18, CCL2, CD2, CD48, CLDN10, CLDN8, CXCR4, DSG2, GZMA, HLA-DPA1, IFI27, IFIT3, IRF1, ISG20, LCK, LTB, MMP7, MUC7, SYK
